Gene lists read by software from the paper's tables and supplementary files (Rummagene). Names were converted to human gene symbols, whatever the organism studied; row order is not kept.

Genes (7): SLC38A3 SLC15A4 HPRT1 SLC7A5 SLC7A8 SLC43A2 SLC7A1
Column: 41522_2024_Article_592.nxml-Table_2-Gene

Paper: PMC11535228
